Gene lists read by software from the paper's tables and supplementary files (Rummagene). Names were converted to human gene symbols, whatever the organism studied; row order is not kept.

Genes (6): CD44, COL1A1, FBN1, FN1, TNC, VCAN
Column: srep30505.nxml--Gene
Caption: NY. For quantitative RT-PCR, the GoTaq qPCR Master Mix (Promega, Madison, WI) was used. **Table 1**  Primers used for quantitative RT-PCRCOL1A1CD44FN1FBN1TNCENVCAN18S RNA

Paper: PMC4964656
